Gene lists read by software from the paper's tables and supplementary files (Rummagene). Names were converted to human gene symbols, whatever the organism studied; row order is not kept.

Genes (13): CLDN10, MATK, CXCR3, MYH9, IFI44, CLPX, SLC9A6, CRYBG1, TUBB4B, DNASE1L1, ABCA12, EIF4G1, ANK3
Column: ECE3-10-7173.nxml--SwissProt_gene_name
Caption: analysis (Figure 4). In total, 1,177 SNPs were outliers at q < 0.05, with **3**  Genes that vary along a latitudinal gradient in Lake Winnipeg walleye (Sander vitreus) with ≥ 2 outlier single nucleotide polymorphisms (SNPs) from pcadapt, each significant at a Benjamini–Hochberg adjusted p‐value < .05 (PC1 in Figure 4)ABCA12ANK3atp1a3CLDN10Prf1SLC9A6CRYBG1IFI44MYH9TUBB4BDNASE1L1EIF4G1srebf2Znf879CLPXCXCR3MATKRalgdsPol

Paper: PMC7391302
